Paper: PMC12060652
Source: Rummagene, which extracts columns of genes from supplementary tables. Genes are given as human symbols even where the study used another organism, and not in the table's order.

Column: la5c00732_si_001.pdf-0-Unnamed_0
Genes (7): F2, F5, F8, F7, ATP5PF, F9, F3
